Gene lists read by software from the paper's tables and supplementary files (Rummagene). Names were converted to human gene symbols, whatever the organism studied; row order is not kept.

Genes (18): ATF4 DDOST DNAJC3 EDEM3 ERLEC1 HSP90B1 HSPA5 PDIA3 PDIA4 PDIA6 RRBP1 SEC24D SEC61A1 SELENOS SLC44A1 UBE2J2 UBXN6 UGGT1
Column: v1.xml-Table_1-Gene_Symbols

Paper: PMC7856049
